Paper: PMC2896672
Source: Rummagene, which extracts columns of genes from supplementary tables. Genes are given as human symbols even where the study used another organism, and not in the table's order.

Column: JBB2010-369534.nxml--Gene_Chromosme
Genes (11): CDKN2B CDKN1B E2F1 MDM2 CDKN2A HDAC1 CCND1 RB1 CDKN1A SMAD3 TGFB1
